Paper: PMC12553587
Source: Rummagene, which extracts columns of genes from supplementary tables. Genes are given as human symbols even where the study used another organism, and not in the table's order.

Column: 10238_2025_1872_MOESM1_ESM.docx-1-Gene_name; 10238_2025_1872_MOESM1_ESM.docx-2-Gene_name
Genes (10): ELP3, KHDRBS1, MAP3K4, NFKBIE, SH3BP1, SPNS2, UNC13D, VASN, ZNF417, ZNF579

Column: 10238_2025_1872_MOESM1_ESM.docx-3-Name
Genes (29): ABCF1, ALKBH5, CBLL1, EIF3A, EIF4G2, ELAVL1, FTO, FXR1, FXR2, G3BP1, HNRNPA2B1, IGF2BP1, IGF2BP2, IGF2BP3, LRPPRC, METTL14, METTL16, METTL3, NSUN2, RBM15, RBM15B, VIRMA, WTAP, YTHDC1, YTHDC2, YTHDF1, YTHDF2, YTHDF3, ZC3H13
